Paper: PMC13638376
Gene lists read by software from the paper's tables and supplementary files (Rummagene). Names were converted to human gene symbols, whatever the organism studied; row order is not kept.

Column: v1.xml-TABLE_5-
Genes (8): C9, C2, C3, C4A, C5, C6, C7, C12orf57
